Source: Rummagene, which extracts columns of genes from supplementary tables. Genes are given as human symbols even where the study used another organism, and not in the table's order.

Genes (986): NEK6, LNX2, NPTN, CLASP1, FBXL18, OXER1, TPD52L2, MYO9B, PLD2, BRWD1, CSRNP1, FAM81B, GP5, ETV5, SCOC, NFE2L2, ANO2, GRIK4, CD93, PNRC1, NPHP4, HOXA6, SH2D4A, XPNPEP1, KLHL34, MMP14, KIF7, EHBP1L1, GIPC1, CD38, CD247, IQCN, HCLS1, CBFA2T3, PLEKHA5, ZNRF3, CDK2AP2, UPF1, HIP1, BANP, ISL2, CANT1, F5, AHNAK, ELOVL5, VGLL4, DNAJB6, ITPKA, IKBKE, IGFBP5, CEMIP, CNTNAP2, RBM26, TOGARAM2, ZMIZ1, MRPL34, PYCARD, ELMO1, EIF4G1, HHAT, PAK4, PSEN2, HLA-DPA1, SH2D3C, ZMYM5, SLC5A10, ODF2L, LTB, MNMIP1, ITGA2B, RAP1A, CNTNAP1, CDCP1, SYT15, SIN3B, RCAN3, IFT140, WFDC1, NOTCH1, CCDC74A, IL18RAP, PHF21A, IMP3, SLC9A3, LPP, MGAT3, SLC43A3, KAT6A, PHF1, PDE6G, CES3, HOPX, SNAP91, ECEL1, TLCD2, PRKAG2, EVL, ATXN1, DDIT4, GNA12, CDK18, LUM, EEIG1, FHL2, TCEA3, RHBG, IL3, ZNF581, TBC1D14, ARVCF, TBL1XR1, OR5K2, PIP4K2A, TNXB, PRSS23, CLEC16A, B4GALT1, CYP26B1, NFKBIE, SCHIP1, CNN1, TNIK, E2F1, TPM1, PELI2, KIAA1614, SOCS1, FAM222B, MATN2, PDLIM7, PCBP1, DGKA, TIAM2, CEP70, PANK2, MON1A, FUT6, GBGT1, ZC3H3, TEX19, NDFIP1, ACSF2, ZNF611, EFCC1, GALR1, PLEC, BARD1, TUBA1B, CHD3, CD82, CPAMD8, MYH9, INPP5D, TLE3, NLRP12, GNPDA1, SLC38A10, BAG3, RARG, MGAT4A, PRRX1, LRIG1, SLMAP, SNAPC2, LRRC73, CCDC167, RNASE7, FER1L6, PTK2, SERINC5, NDUFS2, ALAS1, PATZ1, HSPA8, DOCK5, SGMS1, UBALD2, SORT1, TBC1D24, DNAI2, PPP1R9A, TM4SF19, MDN1, TMOD4, TRIM4, SH3BGRL2, RIIAD1, PTPN23, VARS1, SCAMP2, ERG, SLC43A2, HUS1, ZMAT4, GNG7, BCOR, APBA2, SCN4B, PPP2R5C, ACOX2, XYLT2, UNC119, PXMP4, ZNF20, GGA2, PDE7B, RET, KCNE3, RASSF2, PRDM16, MAD2L2, TRIP6, ELN, MRI1, ARHGEF26, PRR15, KRT7, ASPA, THY1, MINK1, BCL9L, ADAMTS2, ZNF701, GPR15, IGLL1, RCAN1, CAMK1D, ADD3, THBS1, DUSP2, KLC2, CYTH4, ERGIC1, ZBTB47, NR3C1, RBFOX3, TSHR, HMGA1, TGFBRAP1, PBX2, FSIP1, LTA, AHI1, ITIH1, TRIM56, PSAT1, ZBED4, SYNM, KDM2B, HSD17B8, IL21R, TRAF3, NECAP2, GRM6, ARHGAP20, JOSD1, ELMO2, SLCO4A1, TTC7A, IL16, SH3BP5, HFE, RASA3, NMU, MLC1, SGCE, SP6, FHOD3, GAL3ST3, GP1BA, LARP4B, APC, MYLK, APEH, NRARP, RAPGEF1, GHR, AKT3, HTR2A, TLE1, GPX2, SHTN1, ANKRD53, SCFD2, AKAP13, RHO, F2RL3, ATF4, PIEZO1, HS3ST2, SPIDR, GALNT5, IFT122, ANXA4, KCTD10, PRKG2, AP2A2, FBXW11, HLA-DMA, ZFPM1, GADD45GIP1, FGF2, HADH, CCDC43, CX3CR1, MYO10, HTT, MRTFA, LHPP, AAK1, KCNIP2, CDH23, HOXA5, LMTK2, ZNF529, NT5C1A, LARGE1, FAM124B, PATL2, KIFC3, SRGAP3, AHRR, MCM2, SSPN, DYNLL1, TLCD5, TNFSF15, PLEKHG6, ST3GAL1, CRTC3, ATG7, FLYWCH1, MACF1, NDE1, ADAMTSL4, BIK, ARRDC1, BCL7A, CPNE8, HOXD8, TIAM1, CACHD1, IER5, IKBKB, COL5A1, GPX1, ATP9A, TSPAN4, MAPK8IP3, ITGA10, DCUN1D1, ASGR1, BCL11B, EGLN2, GNG11, THEM4, CNOT11, HNRNPA2B1, BATF, CEP135, FNBP1, DENND2B, SHB, MAPK7, MCF2L, TRABD, TPI1, TRIM26, WASF2, ARTN, C19orf25, HIPK2, ARID3A, CYB5R3, SRRT, SLC1A4, CD63, RPL8, CIDEA, MFHAS1, LOXL3, MAN1A1, H2BC11, MAP4K4, PTPRN2, MAP1LC3B2, ADGRA2, TRIM69, TNIP2, RBM8A, ZNF433, ATP2B2, ELL2, LAG3, TMEM184B, ZC3H7A, LRP5, HS6ST1, NIN, MYOM2, STOML2, DCTN6, LEF1, KIF1B, EFEMP2, PRDM15, CD96, TWF2, MPRIP, PPP6R1, PMAIP1, WDR86, ZDHHC14, TAL1, PLEK, WDR18, KANK2, SMAP2, SOX13, TBATA, SFI1, PTDSS2, AMACR, ARHGAP22, ST8SIA6, TANC1, LMF1, CNNM2, ZBTB4, SEPHS1, DBX2, LDB2, DTX1, INPP4A, VTI1A, CD34, GPRC5C, ZC3H12D, RIN3, GPR55, TBC1D10B, ZNRF1, HLA-DOB, DZIP1L, CCDC88C, PRR5, PRKCA, HNRNPUL1, ANKRD44, MRPS15, ALDH1L1, SMAP1, MTARC1, ANKRD55, C22orf15, TACC1, PEX5, MED15, NWD1, MOB3A, LTO1, TBC1D9B, RAD51B, SORCS3, SPTBN1, PHACTR1, CFAP20DC, TMEM94, HOXB3, MCM6, TRIO, COTL1, DLEU7, GCSAML, CRK, SFSWAP, TUBB4B, RNF4, GPR12, ABCC5, PTCRA, KRT74, SIK3, PLCL2, TRIM40, FOXD2, SELENOT, SKI, FOXP1, KRT1, OTUB1, CRTC2, PRKCZ, UCP3, ARHGAP27, INSM1, APOLD1, RBM6, PRAG1, THOP1, ADORA2B, TAOK2, SMIM3, SYNGR1, PLEKHF1, CDC42EP3, RELL1, SORBS1, FLRT2, POLDIP3, ETS1, B4GALT6, SRSF10, ARSJ, CCL2, KCNA3, BUB3, RAD52, VENTX, C6orf136, EN1, CELF1, CNN3, ADCY9, HLA-DPB1, DAPK2, CCND1, TRAPPC9, ECI2, CRTC1, ADAM10, ZNF385D, FCMR, CLDND1, CASKIN1, TMEM132E, GNAI1, NR2C2, SLC35D4, UBR5, TSHZ2, ANPEP, KMT5A, SIAH2, CREB3L3, SMG6, ETV6, PRRT1, ATG16L2, PEAR1, HECA, PAM, SLCO3A1, DNAJC6, SMOC2, APOBEC3B, CXCR5, LPXN, TXLNA, ITGAL, PITX2, TRAF4, LPCAT1, ZFHX3, UBE2D3, NAA40, SPRR2E, FRMD4A, CDC34, KSR1, HK3, FITM1, PNMA1, CCNJL, DUSP4, LAMB4, HSD17B14, DBNDD1, FAM174C, EZR, NOS1AP, FBXO5, RPL28, POMT1, RERE, MAST4, ANP32A, CYFIP1, SHANK2, HAP1, HIVEP3, ABR, CMTM4, RUNX3, SEMG1, NR2F6, CCDC33, ME3, TMPRSS3, CLDN10, C4BPB, EIPR1, AHDC1, TBKBP1, MEX3B, PIK3R5, STK40, TTLL8, ARRB1, DMTN, ASNS, GIT1, TPCN1, PTGDR2, RPS3A, NCF4, MYCBP2, DUSP6, UBE3C, MAFG, HCRTR1, AK1, DNAJC14, SLC25A22, CSRP1, NT5C2, PTGDR, RPS6KA2, PTCH1, CLEC9A, PAFAH1B1, SLC2A5, PPP1R18, MAD1L1, ECHDC2, NRM, MAN1C1, P4HTM, LMO4, EIF4B, IQSEC1, DHRS3, APOC1, USH2A, CUX1, ARL4C, PARD3, GALNT7, RASSF5, MTSS1, BIVM, PLEKHG2, TELO2, ZMYND8, PXDN, CCNL1, SLC61A1, RETREG1, ZNF280B, ATP9B, PRELID3A, PRAF2, ADAMDEC1, SPON1, ANKRD11, TEPSIN, RABGAP1L, ATAD3B, UBE2F, KRTAP5-7, ITPK1, SARDH, KLHL21, AVPR1B, AGO2, DAXX, SYNDIG1, RAB34, ARHGAP29, FIGNL2, ADD1, CYRIA, ALDH1A3, ACTB, ST3GAL3, RARA, TCF7L2, CHADL, CCR9, N4BP2L1, CTF1, COL23A1, GPANK1, VPS52, PIK3AP1, SEMA3C, CHSY3, SDK1, CREBBP, ADO, TP53BP1, SYNGAP1, TMEM119, TMEM39A, ADGRG5, ZDHHC1, IL17RE, FBLN7, RPS5, MAST2, JADE2, GNRH2, TAF4, RPS19BP1, HINT2, ZFP2, XYLT1, TNS2, SSTR4, ACY1, TRA2B, PITPNM2, HMGN3, MLNR, CDH26, FURIN, KLHL8, SYNJ2, RPS18, PTAFR, NRIP2, TOP1MT, STXBP4, COASY, CCDC3, SPN, TTLL10, CBFB, GRHL2, NFIX, CUEDC1, EFS, UXS1, C1QTNF6, CA8, NSD1, CAPZB, CTDP1, BCAN, BTG2, COL11A2, SNED1, DDR1, HDAC3, CLN5, SLFN12L, UST, GPR83, HIC1, RAP1GAP2, CCR4, TNRC18, CARS2, PDE4B, EVPL, C1QL3, RGS10, FNDC3B, ALPP, ASAP1, RBM3, GPD2, RPS6, DNAJB14, ARHGAP26, ARRDC2, SMURF1, GAS2L1, BMF, TRPV2, CYP11A1, STK24, ZNF668, STK32B, KLHDC8B, PHTF2, LGR6, CRHBP, IQGAP2, GSE1, RPTOR, AGAP1, LRMDA, TECPR2, INF2, TOLLIP, DCPS, SIL1, HSDL1, MAN2A2, OPCML, KCNA1, CTBP2, SCAP, SYT2, AIRE, MYO1G, TPCN2, PIM3, FBRSL1, PDZD2, PSMB8, SLC1A5, ZNF343, ONECUT2, GPR68, ASPSCR1, WDSUB1, FOXL2NB, POR, ADAMTS3, FBN3, GRIN1, KLF2, SLC15A4, RELT, ANKRD33B, ITGB5, SUMF2, RRS1, GFI1, ERGIC3, REEP4, TIE1, EPHA4, GLIPR1, DNMT3A, CCRL2, ATP1B1, PYROXD2, PHF13, FSCN1, HK1, FOXJ3, GATA3, ADAMTS12, PPP2CA, ZNF697, ZBTB16, FUT3, CABP7, TNFSF14, CHD2, FUT9, PLEKHG4, SLC25A39, LMO7, TMEM51, DAB1, HIF3A, GABBR1, SLC41A2, CACNA2D2, NFKBIA, DEFB132, CLMP, LTBR, IL4R, PIK3IP1, KLF16, RXRB, ARAP1, GRB10, ADCY7, RYBP, CRTAP, ZCCHC14, SLC20A1, LIMD1, SACK1A, SEMA7A, TNNT3, DKK3, AURKAIP1, BAHCC1, AK5, PDGFRB, STAT4, ATAD3A, ODAD1, ZFYVE21, HSPA1L, FAM171A1, USP22, GNG12, ZNF154, VWA7, ANKRD29, PRPF19, WDR26, POLK, CYP1B1, ARHGEF10, ZBTB7B, ABHD3, GPIHBP1, SH2D6, SEZ6, EHD1, RHBDL3, AUTS2, ADSL, SSH1, XXYLT1, TUBB, PRKAR1B, XKR6, FBRS, GALNT17, CCM2, LDLR, SFXN3, TJP1, ADH1C, PLXND1, TRERF1, NKX2-6, NIBAN2, JAML, TP73, MADD, CPOX, CDKN1A, CDC42BPB, IMMP2L, NOD2, PPP2R2B, PCDH8, ANKRD34A, ANP32B, ZNF354A, FAM110A, NAV2, TTC33, MYO5C, BIN1, NFATC4, CUTA, CAMTA1, RXRA, SIAH3, AFTPH, SPSB1, MIDEAS, TTK, RPS6KA1, UBE2Z, MYT1L, TBR1, SLC43A1, RALA, SLC46A1, KLF6, AKAP11, RAB26, LRRC8D, CD80, LINGO3, HOXA7, MAPKBP1, PDCD7, HOXA9, DUSP5, CFDP1, SEC14L2, JDP2, WRAP73, SMAD3, RCC2, BTRC, TOMM40L, TBCD, BCL11A, KIR2DL4, KLF12, MCC
Column: 13148_2018_452_MOESM1_ESM.xlsx-Sheet1-Unnamed_2
Caption: For the associations for **1**  Table S1. This file includes Table S1: Associations for the 1882 replicated CpGs. (XLSX 156 kb)

Genes (22): ANPEP, PRSS23, ITPK1, ATP9A, C10orf105, LRP5, MYO1G, SLC2A4RG, AVPR1B, GNG12, SMIM3, TNRC18, ARRDC2, RARA, CNTNAP2, LPAR6, AHRR, GPR15, NFE2L2, MOB3A, GFI1, F2RL3
Column: 13148_2018_Article_452.nxml--Loci
Caption: CpGs located at 27 loci was found to be associated with smoking status (Table **1**)  39 CpGs at which methylation was found to be associated with smoking status with FDR < 0.05Current smokersAHRR2q37.1F2RL36p21.33PRSS23GFI1GPR15ATP9A1p36.22LRP59q31.1AVPR1BMYO1GGNG12SLC2A4RGANPEPTNRC18RARAC5orf62MOBKL2AC10orf105CNTNAP2ITPK1ARRDC2NFE2L2LPAR612q24.32

Paper: PMC5810186
